Paper: PMC11790026
Gene lists read by software from the paper's tables and supplementary files (Rummagene). Names were converted to human gene symbols, whatever the organism studied; row order is not kept.

Column: jciinsight-10-180606-s227.xlsx-Fig_3AB-C_ID
Genes (44): AIFM1, SAFB, APOC2, MAT2B, CCAR1, TPP1, RAB2A, STRN, GMIP, NUCB1, SPCS3, LCK, COX5A, PEPD, APOC3, SF3B6, CPSF6, IAH1, LIMD2, AIMP2, DHX9, LRBA, HMGA1, AP2A1, PREX1, GRAP2, AGK, LYN, AGFG1, SERPINA1, REL, STK39, VBP1, APOB, PPP5C, NCBP1, HCFC1, RTN4, PSMD4, NFKB2, HDAC1, ACAP1, XRN2, PKN1

Column: jciinsight-10-180606-s227.xlsx-Fig_5AB-ensembl_gene_id; jciinsight-10-180606-s227.xlsx-Fig_5AB-external_gene_name
Genes (45): PPOX, CMPK2, CLEC16A, CCL5, AHNAK, PSMB7, IMPA1, SMS, PRDX5, NMI, PAXX, GZMB, OSTF1, SEPTIN1, ANXA6, EVL, CDK11B, MX1, PGD, IL1RN, PML, GLUL, STAT4, S100A9, CTSS, CD34, NEDD9, BIN1, S100A8, IFIT3, NUP54, ST13, ABRACL, CHI3L1, PPP1R7, APOBEC3G, LAP3, SAMHD1, RGS14, CLU, PRKAR1A, FAF2, GYG1, NAMPT, ACOT7
